Paper: PMC11564809 (part 2 of 3)
Source: Rummagene, which extracts columns of genes from supplementary tables. Genes are given as human symbols even where the study used another organism, and not in the table's order.

Column: 41467_2024_54000_MOESM5_ESM.xlsx-DRRs_within_binding_sites-Unnamed_1
Genes (1931): PPP2CB ALDH1B1 GATAD2A GNAZ DYNLL2 YJU2B SKA3 SERINC5 EIF3J CBX4 KMT2D UNK USP22 ARPC5 MSH6 HOXB7 EXOSC6 POLD3 TIMM23 CRTAP ATG4D BRCC3 SH3BGRL2 MRPL12 TAX1BP1 MYPOP TSPAN17 UHRF1 RNF40 ZC3H8 KDM5C UCK1 ERI2 SOD2 MAPK8 RRAGA AUP1 GABARAPL2 S100A13 ADSL MORF4L2 ITGB1BP1 TMEM167B DNPH1 NAGA RNF6 ISOC1 TRPC4AP CCNI NCOR2 ING4 RPA2 BASP1 HMGCS1 ATF4 CLINT1 SSR1 HOXB9 RSRC2 MRPL22 LRRC42 TENT4B MKI67 RNF169 SNAPC3 POU2F1 MAN1A2 STK11 API5 NOP2 ARIH2 JUND RNF4 EXOSC2 CNOT6L USP7 MIS18A IER5 PITHD1 RANBP1 JAG2 NR2C2AP GLA NDUFS6 PRPF18 TOX3 RGS16 PIAS1 PDE7A TMEM60 CNOT4 ENOPH1 KIAA0232 LMNB2 NDUFAF2 PTPRJ SPCS2 POLR2D MRPS2 RNF220 SLC25A3 EXOSC4 SNRPB RAB5C FAM8A1 CCND1 DYNLL1 MON1A SRP19 EIF2S3 TOR1B PACC1 MED26 GDE1 TMED10 POLR3H TUBA1B TEAD1 STIMATE POMP FAM20B ZFYVE21 YME1L1 MRPS34 ILF3 GMNN NSD3 ASNS UQCC3 RNF14 NSUN2 ZBTB35 GET3 RBM10 QKI PRR12 EXO1 UXS1 SEC61A1 AK2 EZH1 FIP1L1 THOC3 RTL6 PGP UHRF2 ATG101 ATP1A1 RPL13A SPR PHB2 SWAP70 RPS2 UBE2K SCRN1 TRIM32 NKX2-5 SIVA1 CMTM4 AKAP1 BTBD2 DLD GRPEL2 WWC2 KHNYN PITPNB SMG5 CCNT1 ASB8 BAZ1A GPBP1L1 SOBP HOXC13 ACIN1 NDUFB7 XRCC6 POLR3D TBCB JPH1 SBNO1 ENO2 AHCYL1 LRP1 TRIM11 DDHD2 GATAD1 MCRIP2 BAX UBE2E1 UBE2A ATXN7L3B MACROH2A2 NDRG1 LAMTOR5 PSMD8 DPP8 BYSL LRRC59 DFFA FBXL3 PKM USP37 ATP5F1E EDC3 SPG7 SFXN1 CREBL2 PRKRIP1 LARP4 LDHB PSMD14 ISOC2 C19orf81 ATN1 PRRC2C TOMM20 RALBP1 TRIR TMEM186 LAMTOR2 TLE3 FMR1 RNF170 SMIM15 DCAF1 FJX1 PLA2G12A LATS1 HINFP PDLIM3 HDDC2 SNX11 SPINT2 L2HGDH CCAR2 PAFAH1B2 MRFAP1 ETF1 HECA BSG PARP8 ARPC1B GID4 B4GALT4 ARF6 ID4 PPP1R14B DEK UBP1 QSOX1 CDC42SE2 B4GALT2 CAP1 HNRNPA0 ARID3A TMEM177 ATP6V1C1 ZNF121 SERINC3 PAPOLA ENGASE GAR1 KDM4A RC3H2 TRIM28 PITX2 AMOTL1 H2BC11 LCOR TULP3 PRMT6 ZNF75A GORASP2 RAB5IF BBC3 C19orf47 MGST1 ANAPC11 TIMM29 MARS1 ALKBH2 PCNP UBAP2L HS2ST1 SNAPIN MIDN FLNA ADO MBD3 CRKL CENPK NXF1 SLIT2 ZC3H4 ZBTB5 SERINC1 DCTPP1 NT5DC2 PSMD11 ATG14 SFSWAP HOXA10 SPECC1L MIMS1 CEPT1 RPS29 TMEM43 CLASRP MOB1A CCT6A CDC123 WDR6 FLOT2 PLCG1 IL12A NHSL1 RBM6 ZSCAN29 RALB PHLDA3 SNRPF PPM1B HNRNPA1 STAG2 DLX1 TGFBR1 RLIM RAB1B HSP90AB1 ARL5B KIF5B KCTD3 NAA50 ING3 POFUT1 USP1 ZNF428 GIGYF1 SOX2 CSNK2A1 AGO1 SUPT5H MARVELD1 CHCHD2 ZFAND3 MRPS7 CHD4 PA2G4 ZNF205 OXSR1 PPA1 H2AJ GIGYF2 ZNHIT6 ZFP36L2 MESD CITED2 ZNF248 HARS1 RAD23B TRIOBP ERH RNPS1 MAGEF1 AZIN1 SLC20A1 GSR GLO1 PAFAH1B1 ZSWIM9 ZNF507 BOD1 LRRC8E NOP56 XRCC3 HEBP2 ELOA SH3BP4 NKIRAS2 TRAF3 CHEK2 H3-3B TRIP13 TMEM126B RILPL1 NR2F6 FOXO3 DDX21 FUBP3 MYH9 HNRNPK YIPF2 HNRNPU CDK16 NPTX1 NAA15 RPS5 ZWILCH NABP2 OSBPL2 ACTR3 VCPKMT SNU13 TAOK2 MAN2A2 ZNF593 NIPSNAP1 CHMP7 PDHB VIM GOLGA3 MSL2 FAM107B SCMH1 HNRNPDL FBXL19 PITX1 ANKRD54 RAMAC E2F3 PPP4R3A MTX1 CALM2 MRPL27 UNC119B DAZAP1 ZNF160 PPP2R2C ADAR GDI1 ABHD8 NR2F1 FOXO3B HIVEP2 POLL OCIAD1 BRAF SMARCE1 FYCO1 EWSR1 PLEKHA1 CSNK1E CSNK1G3 OBI1 FAM199X PPP3R1 ADNP2 MTPN YARS1 RPL15 DGUOK ATF5 CAV2 RPE ARF1 CHD2 PBK FLAD1 GTPBP1 GTPBP2 CDC25A MRPL38 SEC11A NRARP C2orf72 MFSD12 SRSF2 PIK3R1 ADSS2 PGRMC2 PAIP2 ATL2 TBK1 CCNY UBQLN1 DHX9 PTPMT1 WDR11 SMAD5 BNIP2 PRMT1 UXT CTXN1 SMAD3 NOSIP PRPF38B DHX38 DNTTIP2 EIF3A MRPS21 TMEM203 ZNF703 TMEM109 SAE1 RPS24 SENP1 ZNF773 SMIM12 ZNF414 CDK9 MED13L PARPBP ZMYND19 ARPIN-AP3S2 ZRSR2 AGPAT3 TRMT5 SRPK1 VPS26A ANKRD9 LTBP1 PURA CD164 NME3 RIOK1 AP2M1 USB1 DDIT4 RAI1 RAC3 TRMT2A DLAT ARRB1 FAM3C EGLN2 TXLNG RPF1 SEH1L MED4 ZNF687 MEX3D KCTD13 PSMA4 IRF2BP2 ZNF217 SLC37A3 SFMBT2 FOXM1 CCDC107 CHMP4B EMC8 SNRPB2 EIF2AK2 UBE2S NIBAN2 DHX36 DAPK3 MAPRE1 TTC19 TM2D3 BUD23 PSMG4 MAT2A SF3A3 CIB1 UBB GTPBP3 EIF5 ZNF8 CLN6 TBC1D13 BTG2 DUSP7 PTPN1 THRA CLPTM1L TXNRD1 RABEP1 UBE2Q1 MRPL46 PCGF3 KPNB1 BBX ELOB DBNDD2 CTNNA1 CMPK1 MANBAL VKORC1L1 HOXA9 RPL35 PDCD4 TLE5 FBXW2 SRSF9 STEAP3 TUBB2B BCL7A DCTD NOTCH2 SEPHS2 TIPRL GLOD4 RALY MAP2K7 MARCKSL1 DCAF13 TBL1X ITGA6 ARF3 RAB3GAP1 GNB1 SRF ZBTB40 VEZT MED29 IFNAR1 XPO1 SSNA1 ETV3 PICALM ALKBH4 USP46 GPR27 SDF2L1 TFDP1 SNX30 EIF2S1 UBQLN4 PARL ZNF367 SMC1A RBPJ ARL8A DNAJA2 GBA2 FOXK1 RNF126 POGZ WDR45B PAXIP1 SYMPK CAMLG ZNRD2 CMAS SNRNP70 CNOT9 DDX23 ZWINT MRRF OSBPL8 ARHGDIA PPIF MTRFR PDIA6 OXLD1 ARCN1 STIP1 HS6ST1 COX14 ZNF749 AFAP1L1 WDR89 STRN TLCD5 CADM1 TSR3 MCM7 DGKH AAGAB IRF2BP1 KCTD15 RAP2C CD55 SCARB2 SREK1 SRD5A3 SMARCD2 ITPRIPL2 DERL2 SNX3 PIGM MSL1 ZNF503 TOP6BL ZBTB21 RBM12B MCM3 ATP6V1F ZFP91 H2AC4 LRRC58 SRCAP PRKD3 RPL27 TSPYL1 JAKMIP2 ILF2 PPP4R3B POU4F1 TM9SF3 CDC7 LMBR1L ACAT2 PRPF40A IRS4 TOR1AIP2 CSTF2T RNF130 HILPDA ZNF576 DR1 UBE2J2 TRMT61A MRPL34 KIF18B RAD1 LIMA1 KXD1 SKP1 DBI UQCRH FKBP5 MAML3 ARID1A ALDH3A2 ZBTB18 ISG20L2 GPN1 FAM168B ILKAP HNRNPA2B1 RRBP1 AUTS2 ENC1 HIRA SHMT2 CKS2 CALM1 NSMF KCNK1 SETDB1 ZNF48 GAS1 FEM1B HSF2 RTF1 NUDT3 GPKOW ITM2C IVNS1ABP SZRD1 SLC39A1 SLAIN2 SORD TAOK1 PFAS MIOS RPRD1B SUCLG2 RPRD1A CDC37L1 TWNK TES ASPNAT SKA2 DERPC DEDD ACBD5 RRP1 SPEN SAP18 AMD1 PFKP ANXA5 PRPF19 ATXN1L ZNF664 R3HDM2 UTP3 CDKN2AIP RAPGEF1 SH3GL1 SDC2 GNAI2 MKLN1 ELAVL1 PSMD3 SP1 RFC2 NKX6-1 UBE2Z ZRANB2 PMP22 CYB5B WNT10B CHD8 NIPAL3 C22orf39 SERF2 FOXO4 ANP32E CCNG1 HMGB2 ENSA CCDC85B RAB40B RAC1 MID1IP1 LMO4 SPIRE1 RPS8 XPO7 POMT1 ARHGEF12 NUDT1 SF1 STMN1 FIS1 OSBPL9 SH3PXD2A YWHAQ ENAH TMUB1 DDX18 MCL1 TCP1 STT3A MRPL36 NDUFA8 GTPBP4 S100PBP ZBTB44 TRA2B OSBP SLC1A5 SH3GLB1 PNKD ABI1 EIF3G PHAX TMED2 PTGFRN NME1 CXXC1 SLBP GART DHCR24 EPHA7 CC2D1B HCFC1R1 RECQL4 SLC35E1 KLHL15 SAR1A BLTP3A PCGF6 MAP2K1 COQ4 RALA STARD3NL ETS2 SDHAF1 RRP1B FARSA CAND2 NSD1 TTLL12 NGRN ARHGAP22 RIC8A SUGP2 NCBP3 TRIAP1 EIF2AK1 UBE2D2 STARD7 TMPO RHOV TEX264 FIGNL1 DHX15 TIMM8B PEBP1 DUSP1 SRSF8 PAGR1 WDR55 PRKAR2A ZNF652 TMEM33 CBY1 MLLT10 CNBP TIMM13 TRIP11 MLEC VDAC2 ZDHHC13 RAB11A MXD4 REEP5 MAP2K6 SYNCRIP PROSER2 UBAC2 POMGNT1 COA6 AKIRIN2 GPN3 AKT1S1 BUB3 POP7 TARDBP RTN4 EXOSC8 MEPCE CACYBP SNW1 SERBP1 UBL4A RRP9 SOX4 HOXC9 FASN UFL1 MTCH1 EIF4B C4orf46 MTF2 TSLIG3A HSP90B1 HRK AEN NDFIP2 H4C3 TELO2 SAT1 MRM2 PERP CLK3 BCORL1 SIGMAR1 CDR2L LTAP1 CDCA5 DDX42 WASF1 NUP62 EDARADD TMEM123 ATP6V0E1 JTB COA7 ADCY6 PPAN TARS1 WDR26 MYNN TNFRSF10B RAD51AP1 SMS TPI1 BCAS2 METRN E2F4 TRAPPC13 MARCHF6 PCBP2 BCOR NKX2-4 IRS2 AUNIP ALYREF SERPINE2 TAF11 FRAT2 LMTK2 PABIR2 ZBTB6 ZKSCAN1 NADSYN1 CEP97 SSX2IP RPUSD2 CHML ERF DOHH RBM18 ATP5MC3 FDXR TNPO3 SASH1 MRPS30 YKT6 MTFR1L DPM2 MATR3 COPS6 CNKSR3 AKAP12 LMNB1 ARRDC4 MACIR SUPT4H1 TTC39C PSRC1 INSM1 TBX2 ABRACL NXPE3 RAD51C PDIA4 KLF16 PSMD12 YY1 MRTO4 CNOT6 PIK3CB SET ACVR1B THRAP3 EAF1 SP2 CANT1 USP21 HYPK TMEM222 TATDN2 EIF1AD SLC35F1 SNRNP48 ELOC POGK CCN1 THG1L EID2 PUS1 PPM1A ARLN ARPC5L FAM76B TSHZ1 TOR3A KLF9 HSPA4 CDT1 KLHL5 LUC7L3 ARL6IP4 ALKBH5 GUCD1 NR1D2 IMP4 RAB7A CAMTA1 UBE2I KCTD5 RAD23A OAZ1 SNX27 SOS1 B4GAT1 ATF3 ZNF550 SLC3A2 NCAPG2 AMMECR1L SFXN4 VHL MDFIC SMARCC2 COX11 MRPL55 ZBED4 SNIP1 UTP4 H4C5 WDR33 FXR1 DNAH14 RPL8 GPATCH4 CCDC28B C1orf35 SLC38A1 LZIC BLMH CDCA8 CCT3 GPBP1 TLCD3A CEBPG CPSF4 PATL1 DAP3 DHX33 SLC9A6 SEC31A FUS TAF7 GTF2A2 RMND5A PM20D2 PTPA NASP AIMP1 SENP2 GGPS1 CTPS1 AKAP8L POLD2 RPL22 SLC25A23 MRPL14 CRTC2 ATG5 PTTG1IP SNRPD2 TRIM9 DCAF8 OTUD7B U2AF2 CEP55 EGLN3 PSAP CPOX NUP50 CSNK1G2 PYCR2 CSNK1D GATA6 NUCLEOLIN NRAS FBXO28 RFC3 SPRING1 ATXN7L3 RPS6KB1 CBX7 TSLIG3B NOLC1 CBX1 BLZF1 C9orf40 THEM6 CCDC47 ARPC2 NCK2 ADAM17 FMC1 PSD3 PTPN11 DDX3X ARL3 CENPB SMCO4 FAM222B EIF3B ANKRD40 WDR4 CTCF EHBP1 H2BC21 DNM1L TMA16 BRD4 CDKN1B CDK1 PSMC5 SERPINH1 TRIM25 HSPD1 MED21 UBE3A GLI1 CDCA7 DDX6 RNF13 HCFC1 OTUD5 TOMM6 VAPB CDC34 E2F1 BTBD6 CIAO2B SREBF2 SEC61G HMGB3 POGLUT1 TMED4 RAP2B FAM120A CPSF7 SENP6 HSBP1 PUM1 CCNA2 SNX7 INTS10 PALD1 SNAP29 MPST SF3A1 NUB1 TBX3 NSD2 GTF3C4 CERS2 HMCES SEM1 UQCRFS1 PPP2R2A WDR76 SF3B3 RTF2 PDIA3 SELENOS HSPA4L FSCN1 EXOC4 PKN3 RAB8B KHDRBS1 WDR20 GGA2 TOP2A H3C2 RAB4A GGA3 NDUFS2 UBXN7 SAMD4B RABEPK BAP1 SESN3 NID1 MRPL4 ATF7 NUDT2 LRP11 HNRNPH2 ZNF607 TMA7 SMIM26 TXNIP TIMM10B SPTSSA TLNRD1 CD2AP DAP UBALD2 PAF1 PSMB6 TEAD4 GTF2A1 PSMC3IP IDI1 POLG DNAJA1 RPL30 PEA15 CHAMP1 RAB5A SRSF6 TMEM121 MRPL51 RBM12 MAZ ASCC1 H1-2 ADPGK SMARCC1 RRM1 PCTP IARS1 CSK MSANTD4 RNF19B PIK3C2A FKBP4 EIF4H GTF2H3 HDAC3 PPP2R5D CREM AFTPH VGLL4 KCTD12 HOXD13 MBNL2 PIP5K1A PTPN3 S100A11 ANP32A GFOD2 HDGF PDCD11 CCDC85C AKT2 NCBP2 FAM177A1 ZNF212 ATP2B1 CDCA4 CLPX LSM14B GSK3A CALR ZNF207 HNRNPF LSM7 DDX47 RPL17 ZBTB7A ZNF146 LAMTOR4 MAK16 HAUS3 HNRNPD YTHDF2 PDXK ZKSCAN8 AMER1 SVBP VEGFA DESI1 RPAIN EGLN1 WLS MTDH CAB39 CGGBP1 HNRNPUL1 MZT2A BAG3 SRSF1 CCT5 PTMS LAMTOR1 POLR1G ACSS1 PLP2 SRP9 YDJC NDUFB2 MARCKS PRKAA1 HNRNPUL2 MEGF8 UQCC5 HNRNPH3 MTHFD2 ANKRD28 YRDC VCF1 RRS1 EIF4EBP1 LTO1 BCL2L2 RSF1 SP9 PABPN1 MKRN1 KRI1 RNPEPL1 EI24 GLUL CDV3 CRCP ECHDC1 G3BP2 JADE1 GNA11 RPL28 TWF2 IRAK1 PTGES3 RIMKLB KIFBP MAD2L1 TOMM5 RAB1A EXOC8 BTBD1 HINT3 NUCKS1 LUC7L2 ILRUN CLIC4 MAP4 BMP7 UBFD1 EIF5A2 FAM91A1 CCT4 RBM42 GATD1 ACTR8 SGSM3 ATP2A2 NAT9 ATF7IP WIPF1 ASCC3 TTC9 UCK2 PNMA2 RLF VTI1B RBM7 ZCCHC3 THUMPD2 SMARCA5 PELP1 HLTF DYRK1A TASOR SNRNP27 PKD2 COX6B1 EN2 CIRBP NOL7 TMOD3 NFATC2IP FDPS MRPS26 INSIG2 UBE2V2 HDAC8 MED10 FGFR1OP2 ZNF74 ZNF445 INO80E PHF13 UBE2G2 ECSIT TMEM242 IFT27 ZNF875 STC2 RNF166 OTUD4 MARK4 UBTF HNRNPAB HIPK3 C1QBP GADD45A PPP1CA H2AC6 NEK7 HOXC4 ANKRD11 MSH2 BRK1 ARHGAP12 MAGOH SEC23IP SEPTIN7 DPYSL2 H2AZ2 ADISSP CDK4 TCERG1 SRP72 PSAT1 NUP153 SEC22C NPM3 FAM241B RPL36 DNM2 CENPF IPO8 ZSCAN2 UCHL5 BIRC5 SMIM7 TMEM259 DRG1 FOXC1 RMI2 LARP1 CPNE1 MED15 EIF4G3 CCNJ FBXL14 KDM2B ZNF629 PURB ZDHHC18 POU3F2 RPL13 CD46 PSMA5 MORF4L1 RO60 SLC25A30 CKB NCAPD2 OTULIN SOCS4 GOLPH3L KCTD20 FTL DYNC1H1 RPS19BP1 TOR1A TMBIM6 ELK4 ZNF136 H2AC11 FUBP1 MIF4GD BRIX1 DNAJC7 POLR3K RPP14 IQCB1 SSR3 PYURF RXRA UNC50 ASPH DDX50 TXNDC12 DDI2 MADD RPS27L ZNF24 KAT6A ELF1 RHEB ZNF711 AIP EID1 ZNF764 MZT2B CALU ARPP19 PPIL1 PTP4A2 ASNSD1 ZNF274 SNRPA NUMBL TSR1 MCM2 AGAP3 TMEM97 SEC63 ZNF518A ANKLE2 SSU72 JAGN1 SEMA4C SMAP2 JPT2 H4C8 H2AZ1 CCND2 QRICH1 MPZL1 PHF23 GPR107 COX6A1 PTRH2 FSAF1 SEPTIN2 TBC1D23 ZDHHC7 SCML1 PYCR1 INAFM2 TMEM263 NEMP1 CLTB JUN SMG7 WDR82 ADPRS SAV1 BTG1 SEPTIN3 SELENOF XYLT2 CUEDC2 CHIC2 RACK1 TRMT112 RIF1 PRPF6 TCF3 IREB2 RPRM CBLL1 PHGDH FEZ2 FZD6 KIF22 ZNF787 RAN RNF146 EMC1 SGCE RCHY1 TRUB2 MDH2 NUFIP2 TMED9 POLQ RNF168 ADAMTS1 TBL1XR1 PRKAR1A CYFIP2 TIMMDC1 WTAP KDELR2 POMGNT2 GALNT11 RAB21 SLC71A1 HAX1 CTSA FOXD1 TAF5L TKT PLEC ERICH1 TPD52 VPS45 VEZF1 CYSTM1 AFF4 GTF3C6 ARMH3 AEBP2 RCC1 NBR1 ZNF106 RAD54L2 FBRSL1 RAB18 RBX1 TIPARP RPL18 SPAG9 SETD6 DESI2 SORBS3 BCL2L12 P4HB SDC4 COPB2 ANKHD1-EIF4EBP3 PVR HDIP1 HAPSTR1 PSMD2 SLC25A25 ATAD3A TNPO1 ELOVL4 PPM1F TMEM214 ETNK1 TAF4B ERRFI1 UTP15 TPX2 BLOC1S2 SIX4 RPL5 CLPTM1 HES4 NUP98 MTHFD1 RSL24D1 PIM1 RAB35 DHCR7 UBXN1 HEXIM1 CFL2 KIAA1191 PIN1 STX16 SLCO4A1 USP48 PKP4 UPF3B EMC4 NUMB ARV1 MIS12 SLC4A7 AKAP8 ERLIN2 HNRNPM SPINDOC NEK2 POM121 PHF2 IER2 RNF145 SLU7 ZNF710 H2BC13 UCHL1 CBX6 SENP3 FAM32A EED KLHL27 EZR TIMM17A OGA PIM3 OTUD1 SH2B1 EHD4 SHOC2 PSME3 RUSC1 LHFPL2 TIMM44 KATNB1 AURKAIP1 EIF3I NCLN UQCC1 CWC27 CDC42SE1 PEX26 TAF1D DMKN PRPF38A PEX11B RCOR1 RFXAP EIF4G2 GFPT1 POLR1C PPCS MBD1 CELF1 DSG2 GTSE1 RPL26 NPEPPS GMCL1 FAM53C TNPO2 SRP68 H1-0 DNAJB1 UQCRQ TNFAIP8 DCAF16 HSPA9 LRP3 NEFL KEAP1 TMEM65 ERI3 FOXJ3 COPS2 CTNNB1 ZNF76 FAM89A AASDHPPT RRM2 EML4 MVD PPP1CC NUDC NOAZFP MRPS33 RANGAP1 NFIX EIF4G1 GSE1 TMED3 PMVK PCSK6 SHC1 MYEF2 MAP7D1 WAPL PRELID3B POLR1D PPTC7 RANBP2 LIN28B RBSN INSIG1 HSDL1 USP14 NMT1 TCFL5 MAPKAPK2 CHTOP DYRK3 RPS11 NTMT1 CDK12 DDX17 COPB1 CDC42 SLC7A1 VCP TMEM250 CD2BP2 LSM1 CNIH4 SRSF4 CCT7 CORO1C H2AX SMURF2 SAFB CYREN TSC22D3 SON ANP32B MAT2B KHSRP MTARC1 PGAM5 TSC22D1 TFRC DCBLD2 G3BP1 TRA2A SUGT1 ARK2N SRSF11 CSDE1 ENPP4 MED28 TFAM PRRC2B CDKN2A KRAS MTA2 PTMA KPNA4 COX5A MGA SLC26A2 KLF10 BAG1 NUBP2 GRHPR BCCIP TUBB4B H1-4 RRM2B CENPX RIMOC1 RBCK1 PLCB3 PMAIP1 CMC2 RPL23A BAZ1B HSPA14 LRRC47 DCP2 SNRPD3 NIPSNAP2 ZNF282 MFN2 HDAC2 SLC25A28 ETAA1 SLC35F5 TIMP3 ATP5PF NFE2L1 NAA20 PPP1R9B TRAM1 ATPAF1 TAF13 CCDC97 PISD GABARAP SDHAF2 CSTB TRNP1 WAC ZNF33A STRN4 ATAD1 RASSF1 MYC RPRD2 PFDN2 PARP1 ZNF768 GJC1 RPIA SNF8 NAXE CSTF3 WNK1 GNA13 UPF2 EEF2 RND3 H4C2 ARIH1 TRIM8 RANBP9 DCAF7 AIRIM CALM3 PPP4C TGIF2 SRRT SETX SERP1 SFPQ TSPAN3 UFC1 TOPBP1 WRAP73 ERMP1 TRAPPC3 KHDC4 ZNF343 USP5 RBBP7 GNB2

Column: 41467_2024_54000_MOESM8_ESM.xlsx-DHX36-bound_pDEGs-Unnamed_1
Genes (666): SLC3A2 RPS19BP1 YTHDF2 FBXL19 KMT2D DBI MARVELD3 PRMT1 PARM1 CBX4 GDE1 HDAC3 JUN TMA7 MED26 TOP6BL SNAP29 ASNS CPSF4 NKX6-1 CBX7 PUS1 COPS6 HNRNPK MAP3K5 SNRNP48 OSBPL2 JPH1 BAZ1B FAM168B ARID3A GADD45A KCTD12 ATXN7L3 KCNK1 NAA50 RXRA SNRPE ACIN1 ZNF783 UCHL5 ZBTB6 PPP1CC GJA3 UCK2 CYP39A1 BRAF MAP2K6 CHD2 RAD23B MEPCE JAKMIP2 MBD3 RPF1 RNF145 WDR82 KPNB1 PMAIP1 RASSF1 UBE2E1 LCP1 SET AGPAT3 UHRF1 UBQLN1 MRPL27 MYNN JUND RPL35A FOXJ3 E2F4 ZNF48 ARID4A WAPL STX7 PCGF3 PRICKLE2 METTL13 HNRNPM MTFMT TERF2 U2AF2 TMEM121 ARL8A RPS6 UQCRQ EID1 DAPK3 TM9SF3 LRRC59 PRRC2C S100PBP KLF16 UTP4 DYNLL2 AKIRIN2 STC2 RANBP1 TIMP3 LSM14B CDCA2 RALB PIK3CB TSR3 TRAF3 HOXC13 KIF18B LRP1 NFAT5 MIF4GD DHX15 MTHFD1 CTXN1 GNB1 MGA BBX RNF220 CITED2 MBD1 GTPBP1 YKT6 PPP1R3D MAT2B RNF115 GTF2A1 SENP3 VGF UXT DVL1 SPECC1L OBI1 CAB39 NOLC1 MRPS34 SETX SRF GNAZ CTSA PHF13 CCNY MRPL46 NUB1 MFSD12 BCL2L2 EEF1A1 TRIAP1 ILF3 AEBP2 NELFB ETF1 TSLIG3B KLHL29 GNAI2 SLFN11 ALDOA BBC3 ANKHD1 PDHB TPX2 HOXA9 GATAD2A GIGYF1 SFRP1 ABI1 ERF ATPAF1 PCGF6 MON1A CRKL HRK ZC3H8 TNPO1 RPL15 DNMT3A SRP72 TIGAR ARHGEF18 CANT1 SLK ZBTB18 MTPN BHLHE41 H2AZ1 ZNF462 NSUN2 ARHGAP5 CDK5RAP2 TMOD3 ZNF711 POFUT4 H3C6 TGIF2 ARHGEF12 FIP1L1 DUSP7 RPS29 RPL13A CTDSPL2 POU2F1 PHF23 ZWILCH USB1 ZBTB8A POGZ SKA3 ZNF607 ACVR2B NHLRC2 FAM241B SAT1 MIDN MARVELD1 CALM3 RPL38 WDR45B CHAF1A CCNG2 COX14 ATP6V0E1 BASP1 EZR TNPO2 KLC2 PSMB6 ZEB2 CCDC47 PRKRIP1 MARCKS TGFBR1 ZNF445 OXSR1 ZNF10 ZNF217 MITF LRRC4 PYCR1 ZNF76 POU4F1 ZNF121 YJU2B NR2F1 MXD1 RPRD2 DPYSL2 SH3GL1 PSME3 RTL6 TMEM186 NCOR2 RPS8 MBIP PRPF19 RAB21 SLAIN2 ID4 CERT1 MYLIP CENPX AMOTL1 AMER1 TLCD5 DNM3 IER3IP1 TWF2 CHMP4B RCHY1 FMC1 OGA PKP4 ITGB1BP1 P2RY11 ATP5F1E DDA1 NHSL1 PURB TOMM5 HSP90B1 GAN VEZF1 HDGF MKI67 PHLDA3 NKX2-4 RNF126 LUC7L3 DHX36 GPR27 PELP1 RIOK1 POLD3 USF3 KIAA1958 RPL26 BIRC6 LMNB1 ZBTB42 CPSF7 CIRBP PEA15 GIGYF2 MEX3D MACIR ENC1 ZBTB16 SLC25A23 SFSWAP TRMT61A ZNF503 KCTD15 RPP14 NSD3 RECQL4 MED10 ARLN TMEM97 TOR1A C18orf54 CSNK1D DDX6 KHSRP MGST1 BTBD2 NHS COX5B IRS2 IFI35 PJA2 IRF2BP1 PGRMC2 NAA20 NAA35 PCNP HOXB7 RAB5A PAAF1 FSCN1 AOC3 SNRPF ZSWIM9 MSH2 DDX47 CLN6 HNRNPUL2 DYNLL1 SMURF2 CSNK1E TIPARP CDKN1B SLC25A28 UGDH RBM10 ZKSCAN1 SERPINH1 SOD2 ZNF558 UQCC3 H2AC4 ANAPC11 CCNJ ZBTB10 KLHL27 ZSCAN2 ARIH1 NUCKS1 PEX26 GSK3A GET3 DLAT TLE5 TRA2A RPS27L SHISA2 THRAP3 G3BP2 RPL35 ADSL MLLT10 GTF3C4 VPS45 UBE2G2 MIMS1 DDX42 L2HGDH ASPNAT FAM120A RBCK1 AFF4 C1orf216 WNT10B NKX2-5 USP27X NDUFB7 DCLRE1B TSPYL1 ATF7IP UBE2M ALDH3A2 TOX3 ZNF24 DDX17 TTC19 SLC25A30 LAMTOR4 MAPRE1 HSBP1 GBA2 CBX6 COA7 SLC25A25 RPAIN MVD LARP1 POLR3K H4C2 ZNF282 LATS1 TRIM32 D2HGDH GAR1 SEC61G SEC63 ZNF710 UQCC2 ACVR1B IER2 DNM2 MID1IP1 PTP4A2 CHTF8 SLC35F1 FLT1 ZNF697 PTTG1IP ZNHIT6 SNRNP70 TAF5L ZNF160 NUP153 STARD4 PLCG1 ARMH3 WAC PPP4C FAM168A FEM1C PRRC2B ARRDC4 BLMH RAPGEF1 TARS1 POU3F2 ATP6V1C1 YPEL2 LHFPL2 SERF2 CDC73 SOS1 ZNF664 KAT6A HIVEP2 TEAD4 AMMECR1L FEM1A NEK2 CAMTA1 MEX3A CELF1 TUBA1B SYNCRIP FMR1 AUTS2 JARID2 SH3GLB2 TMED2 NKX3-1 FOXO3 TMEM250 TENT5C DAZAP1 MAPKAPK2 RAB33B GLOD4 SMC5 HNRNPA0 PTPA CLASRP ARL3 GPN1 TBX3 USP48 CDC42 ADO TMEM214 PPP1R37 SVBP VPS26A SMAD3 PDE7A KLF5 MCRIP2 C17orf67 GTPBP2 SIVA1 LINGO1 DDI2 KCTD9 GDI1 ZBTB40 ERI2 RGS16 BCL2 H4C8 MORF4L1 DNTTIP2 DGKE ZSCAN29 AHSA1 CPOX UBE2Q1 NUP62 SLC16A6 SAP30L UCK1 LONRF2 RBX1 GID4 WDR4 KLF9 SMIM26 RPS2 BLZF1 NCKAP1 CNOT6L SASH1 PTPN12 VKORC1L1 GOLGA3 PPAN N4BP3 DYRK1A HS2ST1 ZFAND3 PMP22 SPEN CDC25A MLLT1 H2AC11 H2AC6 PFAS DNMBP CRTC2 SHB RFC2 NUDT2 OTUD7B CTSZ EIF3J PITHD1 ANKLE2 NIPBL NIPSNAP1 JAGN1 PPP2CB UGP2 SP9 NME3 C19orf47 RAB35 EIF4G3 ELAVL2 BAG3 CFAP68 MZT2A RRAGC SPINDOC C1QBP SPINT2 GPR157 TRIM56 ETV3 SELENOS ZNF343 KPNA4 CBY1 TIMM8B EIF3F TMEM67 PGP KIAA0232 GLUL EN2 MYCBP2 CLPX GOLPH3L NIBAN2 SAMD4B TATDN2 WNK1 CBX8 SP2 BRD4 ZBTB35 CCDC28B NUDT1 BTG2 QSOX1 CNIH4 AEN ATAD3A HEXIM1 CAPN7 UTP3 PPTC7 UBALD2 PDK4 MAML3 NSD1 XPO7 NR3C2 FBXW7 CERS2 FUS GAS1 HDAC1 HNRNPAB UPF3B LMTK2 RRM1 TMEM123 H1-0 CDKN2AIP SPR USP22 POGLUT1 ZNF768 RPL13 LCOR ZNF787 UQCC5 HOXD13 RPL23A CREM INSIG1 WBP4 C14orf132 JAG2 ZNF550 NADSYN1 SLC22A23 ELOB HCFC1R1 RNF216 PGAM5 MSI2 IDI1 ATF3 MAN2A2 NEFL SNAPIN EPHA3 LRRC1 NCAPG SHOC2 TMEM178B MAP2K7 CBX1

Column: 41467_2024_54000_MOESM9_ESM.xlsx-5UTR-Unnamed_2
Genes (973): CEBPG DR1 GTPBP2 KDM5C SH3GLB1 OAZ1 MTFR1L EIF3I GORASP2 SNRNP70 EEF2 ARF1 IRS2 PITX1 HLTF DUSP1 POLR1G CORO1C BPNT2 UBE2I NFIA RNPS1 HNRNPDL GDE1 PINK1 PAF1 CDC7 RASSF1 TWSG1 ANKRD28 PRMT1 RWDD2A BAP1 LCOR NAT9 WDR55 SPRING1 RBPJ PM20D2 PTMS CLPX AEN CTXN1 JAGN1 STC2 NONO RAD23A SEM1 MAZ KCTD12 NSMF AHSA1 NKAPD1 MLLT1 IARS1 SRRT PEBP1 PABPN1 AURKAIP1 HDAC2 MARCKS HAUS3 SNAP47 PRKRIP1 ZNF703 RAD1 SOX4 KAT6A PPP4R3A H2AJ TFRC DAZAP1 MARCKSL1 CTPS1 RNF150 ATP6V0E1 RAI1 TFAM HSPA4L NUP210 UBAP2L ADISSP DAPK3 GALNT11 CRCP PPP1CA PICALM PPP4C NAGA ILRUN VPS4A NCKAP1 PHLDA3 SFXN1 MRRF ARPP19 DDIT4 DDHD2 MANBAL MAP7D1 MTF1 GPR157 CCT5 ZWILCH MIDN ZNF136 PKM DSG2 RAD21 HOXD13 GRK2 FBXW2 PTRH2 PTMA ILKAP PPIF HSPA14 GOLGA3 H3-3B CCT6A RAB35 MAPKAPK2 RAD54L2 FEM1A KIF5B MCM7 SAR1A PYURF ZNF8 RTN4 CANT1 PABIR2 SAT1 ENAH CHEK2 HRK ZSCAN29 CCT3 CBX1 GCLM GATAD1 ENO1 TKT TBC1D13 ZMYND19 HES4 FJX1 ZNF428 ZC3H10 RBM38 PIGM ZNF160 MTRFR PSMD14 YME1L1 CLINT1 PDP2 ATP1A1 NUMB ADAR SEPTIN2 TRA2A MCM8 TES CCDC28A E2F1 DCAF7 FAM168B XRCC3 RRAGC GDI1 AUP1 FLAD1 RALA FBXO45 GTF2A2 IDI1 MACROH2A2 OTUD7B TMEM263 SRD5A3 SEPHS2 C1orf35 ARK2N H2AZ1 ITPRIPL2 PAG1 B4GALT2 SSRP1 CD2AP FAM53C RNF4 MYO6 NDUFS2 DNAJA1 MYH9 HNRNPA0 DDX50 RAB5IF RIF1 ALDOA CRKL RNF152 WASF1 RAB5A FOXC1 CSTB TWF2 PTPN14 CERS2 SVBP TLCD5 PNKD PPP1R21 SMG5 POP7 IRAK1 AHCYL1 TCP1 LUC7L2 MAD2L1 HNRNPH2 SENP2 SRRM2 ATP5PF HINT3 DPP8 HNRNPU PDZD8 TNPO2 CDC42 TRAPPC3 ABRACL DYRK3 SNRPD2 LAMTOR1 TM9SF3 HOXB9 LANCL1 LRP1 HOOK3 SLC26A2 TMED3 ANXA5 ARPC5L DHX15 ZBTB37 BLMH PHF23 CENPK RAC3 TRA2B ALKBH2 ZKSCAN1 GGPS1 ARL8A MAPRE1 SERPINH1 SAMD5 CDC42SE1 TMEM109 ATAD1 SRSF11 MKRN1 RAB33B GMCL1 IRGQ RNF149 SETD3 VHL HNRNPH3 CLN6 ZNF576 CYSTM1 ATF4 DEK KCTD20 POU3F3 ADCY6 NKX2-5 TSPYL1 TLE5 LRRC42 BUB3 KEAP1 KRAS RPL5 CHTOP CLPTM1L UBALD2 TFDP1 CD46 PPP1R14B ACTR6 USP27X TMUB1 DHX9 SGSM3 FAM20B CMC2 NCAPG2 TMEM259 SLC39A1 ATF3 RACK1 ZNF768 CDV3 COA6 RSRC2 PABPC4 FUS CDCA8 TUBB2B PAGR1 S100A11 POLR1D SNAP29 ID4 UBE2G2 MCM4 UBXN1 ATF5 FAM241A STARD7 PRKAR1A GSK3A EIF3B S100A13 CBX4 ZNF711 ZNHIT6 MTA2 NIBAN2 USP22 TMEM65 TSPAN17 EMC4 RAB40B KLHL27 ZNF414 SLC35A4 NASP CSNK1E MORF4L2 SRSF1 TOPBP1 SLC7A2 SUPT16H RNF220 FKBP4 PCSK6 CC2D1B MRPL55 NARS1 NHLRC2 MDFIC RPA2 CDCA7 H1-0 BCL7A ITM2C TNFRSF10B API5 BOD1 CHMP4B CACUL1 UBE2J2 GINS1 AMD1 MED26 PDIA4 ZNF664 VIM CHAF1A LRRC59 MTPN DRG1 ZBTB8A UBB UNC50 NOP2 ALDH1B1 ARMC1 EXO1 PHB2 YTHDF2 WDR82 SLC25A15 TNPO1 RILPL1 HSDL1 DFFB HSPA4 DFFA FBXL3 TSC22D3 SRP19 DAP DDX23 HEG1 PPP1CC CDK1 ZNF749 YY1 UBE2A SERBP1 ZNF543 TLE3 RTF2 KPNB1 CNOT6 PPM1B CCDC85B HIRA TGFBR1 CCNY RPP25L PPP4R3B UGDH STK11 IRF2BP1 YKT6 ARCN1 CSNK1D EIF4E LUC7L3 GTF2IRD1 TRIM11 BLZF1 CSTF3 MRPS21 ZNF551 DNM2 ZNF24 HECA CHTF8 ARMH3 PUS1 RHEB COX5A NOAZFP H6PD UBE2Q1 GLUL LSM14B SFPQ FXR1 PPM1K HNRNPAB HNRNPD STT3A PTGES3 JUN FOXD1 TELO2 DOHH INO80E CCNG1 TMEM123 PTPA NFATC2IP RAB7A TGIF2 MRPL14 CTNNA1 RNF115 TSC22D1 DESI2 SF3A1 SPAG9 NDRG1 ADSS2 NCAPD2 CDC42SE2 SMIM12 UQCC5 KDELR2 TAF11 ARF6 PITHD1 NAA15 DLD HINFP LAMTOR2 SSU72 PRKAR2A RPL30 PRPF40A ZNF76 SDHAF1 RBBP7 JARID2 TXNRD1 MEPCE GLO1 HSP90AB1 INIP SLCO5A1 ICE2 RPL11 DAP3 NXPE3 CCND2 ASNSD1 COX6B1 SMCO4 PMAIP1 TUBA1B SUGT1 ANKRD40 DNM1L FLOT2 SWAP70 RAMAC SRSF4 BMP7 SF1 SEC63 TARS1 FASN DYNLL1 RNF170 ASB8 SRP9 MED15 GRB2 DPM2 TOMM20 HEBP2 CDC34 PYCR2 SERINC1 RNF166 IFT27 FAM120A SNX27 RAB1A ZFP30 ITGB1BP1 PCGF6 LMO4 CMAS ANKRD9 C14orf132 ANP32A MCL1 LAMTOR5 SMARCA5 FAM89B RBM42 ZNF445 UPF3B ISOC2 NR2F6 LZIC INSIG1 MAGOH ZNF207 PSAT1 EMC8 UBP1 SLIT2 GABPB2 TRIM56 BRI3BP TAX1BP1 DESI1 TRIP13 PBK SLC37A3 PNMA2 TRAM1 SEPTIN3 ZNF146 MTF2 PKN3 VCP NPTX1 ZNF770 PDIA3 CEP250 FUBP1 BTBD6 PIGC HSPA9 GTF3C4 RIC8A DDI2 HSP90B1 H2AX GUCD1 GNA11 CPSF7 PLP2 SMARCC1 CLTB MAP4 BNIP2 MAT2A TBL1X STK40 ABL2 MRPL4 CALM3 UQCC3 SLC35F5 NUCKS1 RRM1 DHX33 PRPF38B AKAP1 KATNB1 FLVCR1 TMPO CLIC4 RIOK1 SMS ZNF503 MAGEF1 EDC4 PRPF38A PSMD3 CCNI TOP2A SNRPB PCBP2 ATG101 CALU XPO1 DNAJA2 WLS UBQLN4 TMEM43 RPL36 PURB DBI UBE2K HOXA9 SMURF2 MEGF9 NT5DC2 HNRNPF SPINDOC MRPL12 MTCH1 RRAGA TMEM203 TSR3 RPL8 SIX4 CAB39 HSBP1 SNAPC3 KPNA4 FAM199X TEX264 ZNF121 FTL TAF1D FOXO3 GNB1 PUM1 DCAF16 METTL16 ARPC2 SAV1 KCTD13 CBX5 IQCB1 MCRIP2 STX16 EZR ZNF891 LSM1 ZFP36L2 TSPAN3 CKS2 UQCRQ DGKE PISD STMN1 PPP3R1 SUGP2 KIF18B TRMT5 IER2 NFIB TMEM167A RBM10 SEC61A1 PNMA1 PEA15 SFT2D2 ZFAND3 HDAC1 ARPC5 AKT2 HAX1 ABLIM1 S100PBP MXD4 TAF7 PDIA6 SOWAHC CFL2 MFN2 ADAM17 ACTR3 NIPAL3 CELF1 MRPL51 SMIM15 TMOD3 GPATCH4 ATP5MC3 RBM18 AFAP1L1 SAFB CMTM4 FUBP3 USP14 RAB5C SLBP CDC25A MRPL38 CCNA2 ZBTB44 SLC20A1 NME3 EDC3 L2HGDH VPS26A AKIRIN2 ZNF783 EIF2AK1 SLC1A5 PDXK WAC EIF3A PAFAH1B2 EGLN2 GPBP1L1 RBMX RBSN AAGAB RANBP1 XPR1 USP1 ALKBH5 WDR76 CDK9 RNF126 NUDT2 LNPEP RBM12 MTHFD1 PLA2G12A HNRNPK ATN1 RNF40 C1QBP TEAD4 ZDHHC16 CBY1 CD55 SOCS4 NRAS CACYBP TRIM8 BAZ1A FAM3C KIFBP PTTG1IP GATAD2A RMND5A ANP32B RANGAP1 CSNK1G2 SF3B3 BLTP3A RGMA GART NUMBL THRAP3 NTMT1 EI24 ANAPC16 B4GAT1 OSBPL9 CEP55 SRSF9 NUP50 DDX3X SNRPF RRP1B SNRPB2 ERCC6L2 KNOP1 ZNF773 ACVR2B SMAD5 CD164 ISG20L2 SIGMAR1 GRK3 JAKMIP2 EIF1AD GNAI3 NUDC UBE2M PHGDH ZNF558 INTS10 SLC67A2 ARF3 ARID3A UCHL5 CCT7 UHRF1 WDR45B UTP23 SUPT5H PTPN11 DGUOK RCC1 SASH1 RPP14 TPX2 RAB14 CGGBP1 CIAO1 AGO4 ING1 VEGFA DDA1 PLCG1 GNB2 DBNDD2 RNF216 CKB TOMM70 LMNB1 ARLN NRARP FAAP24 ILF2 GABARAP POMGNT1 PVR RPS5 SAMD8 SCML1 DCP2 SREBF2 SP9 THOC3 KDSR QRICH1 ADPGK PIK3C2B PIM3 FOXJ3 SGCE GGA2 EIF5A2 NDUFA8 WRAP73 ASCC2 CNKSR3 VAPB ZNF607 SMC5 UCK1 CYB5R4 RNF167 NUP62 BEX3 LRRC58 OGA TMBIM6 BTBD1 NUB1 JTB SLC38A1 HDGF PARP1 RAC1 MID1IP1 SNF8 ATAD3A UBE3C TIMM23 CPSF4 ADAMTS1 WWC1 RLIM SFXN3 SPINT2 ACBD5 IER5 MGST1 CYREN TSLIG3A PACC1 STIP1 HNRNPA2B1 GMNN TUBB4B FEN1 GAS2L3 LDHB STARD3NL PPP2CB SCD HOXB7 MLEC MRPS33 MED4 MRFAP1 PTPN3 TRIP11 TCFL5 ILF3 KIAA1958 EAF1 RAB21 CALR KIAA1191 SNRPA SLC7A1 YWHAQ GFPT1 NSD2 HIPK2 SEC61G TBCB PPA1 ZNF687 SLU7 VAV1 COX14 PEX26 FBXL14 PARP8 DCAF8 RAD23B PERP CCT4 RGS16 KHDRBS1 PRPF6 OSBPL2 PDCD4 CSK ARL3 RPL35A ANP32E CNBP PAIP2 CRTC2 XPO7 MOB1A E2F4 AIP KBTBD6 ZNF566 GTSE1 SSH1 BCOR SLC25A3 GABARAPL2 EIF5 CDKN1B
